Paper: PMC4588561 (part 3 of 4)
Gene lists read by software from the paper's tables and supplementary files (Rummagene). Names were converted to human gene symbols, whatever the organism studied; row order is not kept.

Column: srep14736-s2.xls-647-kss_id
Caption: Supplementary Table 3
Genes (56): ALK ATM ATR AURKB AXL BRDT CDK11A COQ8B DAPK1 DDR1 EIF2AK3 EIF2AK4 FGFR4 FLT3 GRK4 GUCY2C IRAK2 IRAK3 ITK LMTK2 LRRK2 MAP2K3 MAP3K4 MAP3K7 MARK3 MAST2 MERTK MST1R MYLK MYLK3 MYO3A MYO3B NEK11 NEK4 NEK9 OSR1 PKD2 PSKH2 PTK2B PTK7 RIOK2 ROR1 ROR2 RPS6KA1 RPS6KA2 SLK STK17A STK40 TBCK TEK TEX14 TNK1 TXK ULK3 ULK4 VRK2

Column: srep14736-s2.xls-728-gene_symbol
Caption: Supplementary Table 3
Genes (91): ABL2 ALK ALPK1 ALPK2 ANKK1 ATM ATR AURKA AXL BMPR1A BRCA2 BRDT BUB1B CCND3 CDC42BPA CDC6 CDK11A CDK11B CDKL3 CHEK2 CHUK COQ8B CSNK1A1L DAPK1 DGKG DSTYK DYRK4 EEF2K EIF2AK3 EIF2AK4 EPHA3 ERBB2 ERN1 FGFR1 FRK GRK4 GRK5 GUCY2C GUCY2F HASPIN HIPK3 IKBKE INSRR IRAK1 IRAK3 ITPKB LIMK2 LMTK1 LRRK2 MAP3K1 MAP3K4 MAPK12 MAPK15 MAPK4 MARK3 MAST2 MST1R MYLK NRBP2 NRK OBSCN PAK5 PASK PIK3R2 PIK3R3 PRKACG PRKCA PRKD2 PRKG1 PSKH2 RPS6KA2 SCYL3 SLK SRMS STK17A STK36 STYK1 TAOK3 TBCK TEK TEX14 TNK1 TRIB1 TRIM33 TTBK2 TTN TXK ULK4 VRK2 VRK3 WNK1

Column: srep14736-s2.xls-728-kss_id
Caption: Supplementary Table 3
Genes (57): ALK ATM ATR AXL BMPR1A BRDT BUB1B CDK11A CDKL3 CHEK2 COQ8B DAPK1 DYRK4 EIF2AK3 EIF2AK4 ERN1 FGFR1 FRK GRK4 GRK5 GUCY2C GUCY2F HIPK3 INSRR IRAK1 IRAK3 LIMK2 LMTK1 LRRK2 MAP3K1 MAP3K4 MARK3 MAST2 MST1R MYLK NRBP2 PAK5 PASK PKD2 PRKACG PRKG1 PSKH2 RPS6KA1 SCYL3 SLK SRM STK17A STYK1 TBCK TEK TEX14 TNK1 TTBK2 TXK ULK4 VRK2 VRK3

Column: srep14736-s2.xls-763-gene_symbol
Caption: Supplementary Table 3
Genes (61): ALK ALPK1 ALPK2 ALPK3 ATM ATR AURKA BRCA2 BRDT CDC42BPA CDK11A CDK11B CDKL1 CERK CHUK COL1A1 DGKG DSTYK EEF2K EIF2AK4 EPHA1 FLT3 IRAK3 ITPKB KDR LRRK2 MAP3K14 MAP3K4 MAP3K6 MARK3 MST1R MYLK MYO3B NEK11 NEK4 NEK9 NRK OBSCN OXSR1 PASK PINK1 PLK4 PRAG1 PRKCA PXK RIOK2 RPS6KA2 SCYL3 STK17A STK31 TAOK3 TBCK TEK TEX14 TNK1 TRIM33 TTN ULK1 ULK4 VRK2 WNK1

Column: srep14736-s2.xls-763-kss_id
Caption: Supplementary Table 3
Genes (35): ALK ATM ATR BRDT CDK11A CDKL1 EIF2AK4 FLT3 IRAK3 KDR LRRK2 MAP3K4 MAP3K6 MARK3 MST1R MYLK MYO3B NEK11 NEK4 NEK9 OSR1 PASK PINK1 PLK4 RIOK2 RPS6KA1 SCYL3 STK17A TBCK TEK TEX14 TNK1 ULK1 ULK4 VRK2

Column: srep14736-s2.xls-792-gene_symbol
Caption: Supplementary Table 3
Genes (114): ACVR1C ACVR2B ALK ALPK1 ALPK2 ANKK1 APC ATM ATR AURKA AURKB AXL BLK BMPR1A BRCA1 BRCA2 BRDT CCND3 CDC42BPA CDK11A CDK11B CDKL1 CDKL5 CHD3 COL1A1 DAPK1 DDR1 DGKG DGKZ DSTYK EEF2K EIF2AK3 EIF2AK4 EPHA1 EPHA8 FGFR4 FRK GRK3 GRK4 GUCY2C GUCY2D GUCY2F HASPIN IGF1R INSRR IRAK1 IRAK2 ITK ITPKB KALRN KDR LATS1 LMTK2 LRRK2 MAP2K3 MAP3K14 MAP3K15 MAP3K20 MAP3K4 MAP3K6 MARK3 MAST4 MASTL MERTK MST1R MYLK MYO3B NEK11 NEK9 OBSCN PAK5 PAK6 PALB2 PASK PBK PDGFRA PEAK1 PIK3C2G PIK3R3 PIK3R4 PIKFYVE PRAG1 PRKACG PRKCA PRKCQ PRKD2 PTK2B RIPK3 ROR2 ROS1 RPS6KA2 RPS6KC1 SBK2 SCYL3 SLK SPEG STK17A STK31 STK36 STRADB STYK1 TBCK TEK TEX14 TNK1 TP53 TRIB1 TRIM33 TRPM6 TTBK2 TTN ULK4 VRK3 WNK1

Column: srep14736-s2.xls-792-kss_id
Caption: Supplementary Table 3
Genes (72): ACVR1C ALK ATM ATR AURKB AXL BLK BMPR1A BRDT CDK11A CDKL1 CDKL5 DAPK1 DDR1 EIF2AK3 EIF2AK4 FGFR4 FRK GRK3 GRK4 GUCY2C GUCY2D GUCY2F IGF1R INSRR IRAK1 IRAK2 ITK KDR LATS1 LMTK2 LRRK2 MAP2K3 MAP3K20 MAP3K21 MAP3K4 MAP3K6 MAP3K7 MARK3 MAST4 MASTL MERTK MST1R MYLK MYO3B NEK11 NEK9 PAK5 PAK6 PASK PBK PIK3R4 PKD2 PRKACG PTK2B RIPK3 ROR2 ROS1 RPS6KA1 RPS6KC1 SCYL3 SLK SPEG STK17A STYK1 TBCK TEK TEX14 TNK1 TTBK2 ULK4 VRK3

Column: srep14736-s2.xls-MEXICO15-gene_symbol
Caption: Supplementary Table 3
Genes (89): ACVR2B ALK ALPK1 ALPK2 ANKK1 ATM AURKB AXL BRCA2 BRDT CDC42BPA CDK11A CDK11B CHUK COQ8B CSNK1A1L DAPK1 EEF2K EIF2AK3 EIF2AK4 EPHA1 EPHA10 EPHA2 EPHA5 FGFR4 FLT3 GRK4 GUCY2D HASPIN IDH1 IRAK1 IRAK3 IRS4 ITPKB KDR LMTK2 LRRK2 MAP3K1 MAP3K15 MAP3K2 MAP3K20 MAP3K4 MARK3 MAST2 MST1R MYLK MYLK3 MYO3A MYO3B NEK1 NEK10 NEK11 NEK2 NEK9 NUAK1 OBSCN PAK5 PEAK1 PIK3C2B PIK3C2G PIK3CA PIK3R3 PIKFYVE PLK4 PRKCA PRKCQ PRKD2 PSKH2 RIOK2 ROCK2 RPS6KA2 RPS6KL1 SCYL3 SLK STK17A STK36 STYK1 TBCK TEK TEX14 TNIK TNK1 TP53 TRIM33 TRIO TTN TXK ULK4 WNK1

Column: srep14736-s2.xls-MEXICO15-kss_id
Caption: Supplementary Table 3
Genes (55): ALK ATM AURKB AXL BRDT CDK11A COQ8B DAPK1 EIF2AK3 EIF2AK4 FGFR4 FLT3 GRK4 GUCY2D IRAK1 IRAK3 KDR LMTK2 LRRK2 MAP3K1 MAP3K2 MAP3K20 MAP3K21 MAP3K4 MAP3K7 MARK3 MAST2 MST1R MYLK MYLK3 MYO3A MYO3B NEK1 NEK10 NEK11 NEK2 NEK9 PAK5 PKD2 PLK4 PSKH2 RIOK2 ROCK2 RPS6KA1 RPS6KL1 SCYL3 SLK STK17A STYK1 TBCK TEK TEX14 TNK1 TXK ULK4

Column: srep14736-s2.xls-PERU07-gene_symbol
Caption: Supplementary Table 3
Genes (53): ALPK1 ALPK2 APC ATM AURKA AXL BRCA1 BRCA2 CAMK1G CDKL1 CHD3 COL1A1 DGKG EIF2AK3 FGFR4 GRK4 GUCY2F IKBKE ITPKB MAP3K15 MAP3K19 MAP3K4 MARK3 MAST3 MST1R MYLK MYO3A MYO3B NEK9 NUAK1 OBSCN PBK PIK3R1 PIK3R2 PIKFYVE PINK1 PRKCQ PSKH2 ROS1 RPS6KA2 RPS6KL1 SCYL3 SIK3 STK17A STK36 TBCK TEK TEX14 TRIM33 TTN TXK ULK4 WNK1

Column: srep14736-s2.xls-PERU07-kss_id
Caption: Supplementary Table 3
Genes (32): ATM AXL CDKL1 EIF2AK3 FGFR4 GRK4 GUCY2F MAP3K4 MAP3K7 MAP3K8 MARK3 MAST3 MOK MST1R MYLK MYO3A MYO3B NEK9 PBK PINK1 PSKH2 ROS1 RPS6KA1 RPS6KL1 SCYL3 SIK3 STK17A TBCK TEK TEX14 TXK ULK4

Column: srep14736-s2.xls-PERU09-gene_symbol
Caption: Supplementary Table 3
Genes (62): ACVR1 ALPK1 ALPK2 AMHR2 APC ARAF ATR AURKA AURKB CAMKV CCND3 CDC6 DGKA DGKG EEF2K EIF2AK3 EIF2AK4 EPHA1 ERBB2 FGFR4 FLT4 GRK4 GUCY2F IRAK2 LRRK2 MAP3K14 MAP3K4 MARK3 MAST2 MTOR MYLK4 MYO3A MYO3B NEK10 NEK9 OBSCN PAK5 PEAK1 PIK3C2B PIKFYVE PKN1 PLK4 PSKH2 RIOK2 ROCK2 ROR2 RPS6KA2 SCYL3 SLK STK17A STK36 STKLD1 TAF1 TAF1L TBCK TNK1 TRIM33 TSSK2 TTN ULK4 VRK2 WNK1

Column: srep14736-s2.xls-PERU09-kss_id
Caption: Supplementary Table 3
Genes (42): ACVR1 AMHR2 ARAF ATR AURKB CAMKV EIF2AK3 EIF2AK4 FGFR4 FLT4 GRK4 GUCY2F IRAK2 LRRK2 MAP3K4 MARK3 MAST2 MTOR MYLK4 MYO3A MYO3B NEK10 NEK9 PAK5 PKN1 PLK4 PSKH2 RIOK2 ROCK2 ROR2 RPS6KA1 SCYL3 SLK STK17A STKLD1 TAF1 TAF1L TBCK TNK1 TSSK2 ULK4 VRK2

Column: srep14736-s2.xls-PERU53-gene_symbol
Caption: Supplementary Table 3
Genes (102): ALK ALPK1 ALPK2 APC ATM ATR AURKA AURKC AXL BMPR1A BRCA1 BRCA2 BRDT CDC42BPA CDC42BPB CDK11A CDK11B CIT COQ8B CSNK1A1L DAPK1 DGKG DGKI DSTYK DYRK2 EEF2K EIF2AK3 EPHA1 EPHA6 ERBB2 FGFR4 FLT3 FRK GRK4 GUCY2C GUCY2F HASPIN IRAK2 IRAK3 IRS4 ITPKB JAK1 LCK LMTK2 LRRK2 MAK MAP2K3 MAP3K1 MAP3K15 MAP3K4 MARK3 MERTK MOS MST1R MYLK MYO3B NEK10 NEK9 OBSCN OXSR1 PAK5 PDGFRA PDK4 PIK3C2A PIK3C2G PIK3R3 PIKFYVE PINK1 PKN1 PLK4 PRAG1 PRKCA PRKCQ PRKD2 PTK2 PTK2B ROCK2 ROR2 ROS1 RPS6KA2 RPS6KB2 RPS6KL1 SBK2 STK10 STK17A STK31 STK36 STKLD1 STYK1 TAF1L TAOK3 TBCK TEK TP53 TRIO TSSK2 TTN TXK ULK1 ULK4 WNK1 WNK2

Column: srep14736-s2.xls-PERU53-kss_id
Caption: Supplementary Table 3
Genes (63): ALK ATM ATR AXL BMPR1A BRDT CDK11A CIT COQ8B DAPK1 DYRK2 EIF2AK3 FGFR4 FLT3 FRK GRK4 GUCY2C GUCY2F IRAK2 IRAK3 JAK1 LCK LMTK2 LRRK2 MAK MAP2K3 MAP3K1 MAP3K21 MAP3K4 MAP3K7 MARK3 MERTK MOS MST1R MYLK MYO3B NEK10 NEK9 OSR1 PAK5 PINK1 PKD2 PKN1 PLK4 PTK2 PTK2B ROCK2 ROR2 ROS1 RPS6KA1 RPS6KB2 RPS6KL1 STK10 STK17A STKLD1 STYK1 TAF1L TBCK TEK TSSK2 TXK ULK1 ULK4

Column: srep14736-s2.xls-LP52-gene_symbol
Caption: Supplementary Table 3
Genes (105): ALK ALPK1 ALPK2 ALPK3 ANKK1 APC ATM ATR AURKA AURKB AXL BMP2K BMPR1A BMPR1B BRCA1 BRCA2 BRDT BUB1B CAMKK2 CCND2 CDC42BPA CDC7 CDK11A CDK11B CDK20 CDKL1 CDKL5 CHUK CLK1 COQ8B CSNK1A1L DSTYK EEF2K EIF2AK3 EIF2AK4 EPHA1 EPHA2 ERN2 FGFR1 FLT3 GRK4 GUCY2C GUCY2F INPP4A IRAK1 IRAK2 IRS4 ITPKB LIMK2 LRRK2 MAP2K3 MAP3K14 MAP3K19 MAP3K4 MAP3K6 MAP4K3 MARK3 MAST2 MINK1 MST1R MYLK MYLK4 MYO3A MYO3B NEK2 NEK9 NF1 NRBP2 NRK NUAK2 OBSCN PDGFRA PDGFRB PEAK1 PIK3C2G PIK3R2 PIK3R3 PIKFYVE PKN1 PRAG1 PRKCA PRKD2 PSKH2 RPS6KA2 RPS6KL1 SBK2 SCYL3 SIK2 STK17A STK36 TBCK TEK TEX14 TRIB1 TRIM33 TSSK2 TTBK2 TTN TYK2 ULK3 ULK4 USP28 WEE2 WNK1 WNK4

Column: srep14736-s2.xls-LP52-kss_id
Caption: Supplementary Table 3
Genes (60): ALK ATM ATR AURKB AXL BMP2K BMPR1A BMPR1B BRDT BUB1B CDC7 CDK11A CDK20 CDKL1 CDKL5 CLK1 COQ8B EIF2AK3 EIF2AK4 FGFR1 FLT3 GRK4 GUCY2C GUCY2F IRAK1 IRAK2 LIMK2 LRRK2 MAP2K3 MAP3K21 MAP3K4 MAP3K6 MAP3K8 MARK3 MAST2 MINK1 MST1R MYLK MYLK4 MYO3A MYO3B NEK2 NEK9 NRBP2 PKD2 PKN1 PSKH2 RPS6KA1 RPS6KL1 SCYL3 SIK2 STK17A TBCK TEK TEX14 TSSK2 TTBK2 TYK2 ULK3 ULK4

Column: srep14736-s2.xls-334-gene_symbol
Caption: Supplementary Table 3
Genes (88): ADCK1 ALK ALPK1 ALPK2 ATM AXL BRCA1 BRCA2 BRDT BUB1B CDC42BPA CDC6 CDK11A CDK11B CDKL1 CHD3 CHUK DAPK1 DGKG EEF2K EIF2AK3 EIF2AK4 EPHA1 EPHB3 FGFR4 FLT3 GAB1 GRK4 GUCY2F IKBKE IRAK2 IRS4 ITPKB LMTK2 LRRK2 MAP3K1 MAP3K15 MAP3K19 MAP3K4 MAP3K6 MARK3 MERTK MYLK MYLK3 MYO3A MYO3B NEK1 NEK11 NEK4 NEK9 OBSCN PASK PBK PIK3C2B PIK3R3 PIKFYVE PIP4K2B PLK4 PRKCQ PRKD2 PRKD3 PTK2B PXK RIOK2 ROCK2 ROR1 ROS1 RPS6KA2 RPS6KL1 SCYL3 SIK3 SLK STK17A STK31 STK36 STK4 TBCK TEK TEX14 TNK1 TRIM33 TRPM7 TTN TXK ULK3 ULK4 VRK2 WNK1

Column: srep14736-s2.xls-334-kss_id
Caption: Supplementary Table 3
Genes (57): ADCK1 ALK ATM AXL BRDT BUB1B CDK11A CDKL1 DAPK1 EIF2AK3 EIF2AK4 FGFR4 FLT3 GRK4 GUCY2F IRAK2 LMTK2 LRRK2 MAP3K1 MAP3K4 MAP3K6 MAP3K7 MAP3K8 MARK3 MERTK MST1 MYLK MYLK3 MYO3A MYO3B NEK1 NEK11 NEK4 NEK9 PASK PBK PKD2 PLK4 PTK2B RIOK2 ROCK2 ROR1 ROS1 RPS6KA1 RPS6KL1 SCYL3 SIK3 SLK STK17A TBCK TEK TEX14 TNK1 TXK ULK3 ULK4 VRK2

Column: srep14736-s2.xls-357-gene_symbol
Caption: Supplementary Table 3
Genes (84): ADCK1 ALK ALPK1 ALPK2 APC ATM AURKA AURKB AXL BRCA1 BRCA2 BRDT BUB1B CDC42BPA CDK11A CDK11B CDK6 CHUK DAPK1 DGKG DSTYK EEF2K EIF2AK1 EIF2AK3 EIF2AK4 EPHA7 ERBB2 ERN2 FGFR4 GRK4 GUCY2C HAUS3 HUNK IRAK3 KDR LIMK2 LRRK2 MAK MAP2K3 MAP3K1 MAP3K15 MAP3K20 MAP3K4 MAP3K6 MARK3 MAST2 MERTK MST1R MYLK MYLK3 MYO3A MYO3B NEK11 NEK4 NUAK1 OBSCN PEAK1 PIK3R3 PIKFYVE PIP4K2A PLK4 PRKACG PRKCA PRKD2 PXK ROCK2 RPS6KA2 SLK STK17A STK31 STK4 STKLD1 STYK1 TAOK3 TBCK TEK TEX14 TGFBR2 TNK1 TTN ULK3 ULK4 VRK2 WNK1

Column: srep14736-s2.xls-357-kss_id
Caption: Supplementary Table 3
Genes (55): ADCK1 ALK ATM AURKB AXL BRDT BUB1B CDK11A CDK6 DAPK1 EIF2AK1 EIF2AK3 EIF2AK4 FGFR4 GRK4 GUCY2C HUNK IRAK3 KDR LIMK2 LRRK2 MAK MAP2K3 MAP3K1 MAP3K20 MAP3K4 MAP3K6 MAP3K7 MARK3 MAST2 MERTK MST1 MST1R MYLK MYLK3 MYO3A MYO3B NEK11 NEK4 PKD2 PLK4 PRKACG ROCK2 RPS6KA1 SLK STK17A STKLD1 STYK1 TBCK TEK TEX14 TNK1 ULK3 ULK4 VRK2

Column: srep14736-s2.xls-364-gene_symbol
Caption: Supplementary Table 3
Genes (50): ABL2 ALPK1 ALPK2 APC ATM ATR BRCA1 BRCA2 BRDT CHUK DGKG DSTYK EIF2AK4 FLT3 FRK GUCY2C GUCY2F IRAK3 IRS4 LMTK2 MAP2K3 MAP3K1 MAP3K15 MAP3K4 MARK3 MERTK MYO3A MYO3B NEK11 NEK5 NEK9 PIK3C2A PIK3R3 PIKFYVE PXK RIOK2 ROCK2 ROS1 RPS6KC1 STK31 STK36 TAOK3 TBCK TEK TEX14 TP53RK TTN TXK ULK4 WNK1

Column: srep14736-s2.xls-364-kss_id
Caption: Supplementary Table 3
Genes (30): ATM ATR BRDT EIF2AK4 FLT3 FRK GUCY2C GUCY2F IRAK3 LMTK2 MAP2K3 MAP3K1 MAP3K4 MAP3K7 MARK3 MERTK MYO3A MYO3B NEK11 NEK5 NEK9 RIOK2 ROCK2 ROS1 RPS6KC1 TBCK TEK TEX14 TXK ULK4

Column: srep14736-s2.xls-373-gene_symbol
Caption: Supplementary Table 3
Genes (92): ALK ALPK1 ALPK2 APC ATM ATR AURKA AURKB BRCA2 BRDT BUB1B CCNE1 CDC42BPA CDK11A CDK11B CDKL1 COQ8B CSNK1A1L DGKG DSTYK EEF2K EIF2AK3 EIF2AK4 EPHA1 FGFR4 FLT3 GUCY2C GUCY2F HASPIN IRAK2 IRAK3 IRS4 ITPKB KALRN LMTK2 LRRK2 MAP3K1 MAP3K14 MAP3K15 MAP3K4 MAP3K6 MAPK6 MARK3 MAST3 MERTK MST1R MUSK MYLK MYLK3 MYO3A MYO3B NEK10 NEK11 NEK4 NEK9 NRK OBSCN PAK5 PDGFRA PIK3C2G PIK3R3 PIKFYVE PIP5K1B PLK4 PRKACG PRKCA PRKCQ PRKD2 RIOK2 ROCK2 ROR2 RPS6KA2 RPS6KL1 SCYL3 STK17A STK31 STK32B STK36 STK40 STYK1 TAF1L TAOK3 TBCK TEK TEX14 TP53 TRIM33 TRPM6 TTN ULK3 ULK4 WNK1

Column: srep14736-s2.xls-373-kss_id
Caption: Supplementary Table 3
Genes (56): ALK ATM ATR AURKB BRDT BUB1B CDK11A CDKL1 COQ8B EIF2AK3 EIF2AK4 FGFR4 FLT3 GUCY2C GUCY2F IRAK2 IRAK3 LMTK2 LRRK2 MAP3K1 MAP3K4 MAP3K6 MAP3K7 MARK3 MAST3 MERTK MST1R MUSK MYLK MYLK3 MYO3A MYO3B NEK10 NEK11 NEK4 NEK9 PAK5 PKD2 PLK4 PRKACG RIOK2 ROCK2 ROR2 RPS6KA1 RPS6KL1 SCYL3 STK17A STK32B STK40 STYK1 TAF1L TBCK TEK TEX14 ULK3 ULK4

Column: srep14736-s2.xls-375-gene_symbol
Caption: Supplementary Table 3
Genes (86): ABL2 ALK ALPK1 ALPK2 ANKK1 APC ATM ATR AURKA BMPR1A BMPR2 BRCA1 BRCA2 BRDT CAMK1D CDC42BPA CDC6 CDK11A CDK11B CDKL1 CSNK1A1L DDR1 DGKG DSTYK DYRK3 EEF2K EIF2AK3 EIF2AK4 FGFR4 FLT3 GRK4 GUCY2C GUCY2F HASPIN IRAK2 IRAK3 KALRN LRRK2 MAP3K1 MAP3K14 MAP3K15 MAP3K20 MAP3K4 MAP3K6 MAP4K5 MARK3 MAST2 MAST4 MERTK MLH1 MYLK MYLK3 MYO3A MYO3B NEK11 OBSCN PASK PEAK1 PIK3C2G PIK3CG PIK3R3 PIKFYVE PLK4 PRKCA PRKCQ PRKD2 PXK RIOK2 ROCK2 RPS6KA2 SCYL3 SLK STK17A STK31 STK4 STKLD1 TAOK3 TBCK TEK TEX14 TNK1 TRIM33 TTN ULK4 VRK2 WNK1

Column: srep14736-s2.xls-375-kss_id
Caption: Supplementary Table 3
Genes (53): ALK ATM ATR BMPR1A BMPR2 BRDT CDK11A CDKL1 DDR1 DYRK3 EIF2AK3 EIF2AK4 FGFR4 FLT3 GRK4 GUCY2C GUCY2F IRAK2 IRAK3 LRRK2 MAP3K1 MAP3K20 MAP3K21 MAP3K4 MAP3K6 MAP3K7 MAP4K5 MARK3 MAST2 MAST4 MERTK MST1 MYLK MYLK3 MYO3A MYO3B NEK11 PASK PKD2 PLK4 RIOK2 ROCK2 RPS6KA1 SCYL3 SLK STK17A STKLD1 TBCK TEK TEX14 TNK1 ULK4 VRK2

Column: srep14736-s2.xls-440-gene_symbol
Caption: Supplementary Table 3
Genes (102): ABL2 ALK ALPK1 ALPK2 APC ATM ATR AURKA AXL BMP2K BRCA2 BRDT BUB1B CAMKK2 CDK11A CDK11B CDKL1 CHUK CILK1 COQ8B CSNK1A1L DDR2 DGKG DSTYK EEF2K EIF2AK3 EIF2AK4 EPHA5 ERN2 FGFR4 FLT1 FLT3 GRK5 GUCY2C GUCY2F HASPIN HIPK4 HUNK IDH2 IPPK IRAK2 IRAK3 ITPKB LMTK2 LRRK2 MAK MAP3K1 MAP3K15 MAP3K4 MARK3 MAST2 MOS MYLK MYLK4 MYO3B NEK11 NEK4 NEK9 OBSCN OXSR1 PAK5 PBK PDGFRA PIK3C2B PIK3C2G PIK3CA PIK3R3 PIKFYVE PIP4K2A PLK4 PRKCA PRKCQ PRKD2 PRKG1 PSKH2 PTK7 PXK RIOK2 RNASEL ROCK2 ROR1 ROR2 ROS1 RPS6KA2 RPS6KA6 SCYL3 SIK3 SLK STK17A STK26 STK31 TAOK3 TBCK TEK TEX14 TNK1 TRIM33 TRIO TSSK3 TTN ULK4 WNK1

Column: srep14736-s2.xls-440-kss_id
Caption: Supplementary Table 3
Genes (64): ALK ATM ATR AXL BMP2K BRDT BUB1B CDK11A CDKL1 CILK1 COQ8B DDR2 EIF2AK3 EIF2AK4 FGFR4 FLT1 FLT3 GRK5 GUCY2C GUCY2F HUNK IRAK2 IRAK3 LMTK2 LRRK2 MAK MAP3K1 MAP3K21 MAP3K4 MAP3K7 MARK3 MAST2 MOS MYLK MYLK4 MYO3B NEK11 NEK4 NEK9 OSR1 PAK5 PBK PKD2 PLK4 PRKG1 PSKH2 PTK7 RIOK2 ROCK2 ROR1 ROR2 ROS1 RPS6KA1 RPS6KA6 SCYL3 SIK3 SLK STK17A STK26 TBCK TEK TEX14 TNK1 ULK4

Column: srep14736-s2.xls-447-gene_symbol
Caption: Supplementary Table 3
Genes (91): ACVR1C ALK ALPK2 APC ATM ATR AURKA AURKB AXL BRCA2 CDC42BPA CDC42BPG CDC6 CDK11A CDK11B CDKL1 CHD3 CHUK COQ8B CSNK1A1L DAPK1 DGKG DSTYK EEF2K EIF2AK3 EIF2AK4 EPHA1 EPHA3 ERN2 FLT3 GRK4 GUCY2D HASPIN IKBKB IKBKE IRAK4 IRS4 ITPKB JAK2 JAK3 KDR LIMK2 LRRK2 MAP2K3 MAP3K1 MAP3K14 MAP3K19 MAP3K20 MAP3K4 MAPK12 MAPK4 MARK3 MAST2 MERTK MST1R MYLK MYO3A NEK10 NEK11 NEK9 NRK OBSCN PAK5 PASK PIK3C2G PIK3R3 PIKFYVE PLK4 PRKCA PRKCQ PRKD2 PRKDC PSKH2 RIOK2 ROCK2 RPS6KA2 SCYL3 SLK SNRK STK17A STK36 TAOK3 TBCK TEK TEX14 TRIM33 TRPM6 TTN ULK4 VRK3 WNK1

Column: srep14736-s2.xls-447-kss_id
Caption: Supplementary Table 3
Genes (54): ACVR1C ALK ATM ATR AURKB AXL CDC42BPG CDK11A CDKL1 COQ8B DAPK1 EIF2AK3 EIF2AK4 FLT3 GRK4 GUCY2D IRAK4 JAK2 JAK3 KDR LIMK2 LRRK2 MAP2K3 MAP3K1 MAP3K20 MAP3K4 MAP3K8 MARK3 MAST2 MERTK MST1R MYLK MYO3A NEK10 NEK11 NEK9 PAK5 PASK PKD2 PLK4 PRKDC PSKH2 RIOK2 ROCK2 RPS6KA1 SCYL3 SLK SNRK STK17A TBCK TEK TEX14 ULK4 VRK3

Column: srep14736-s2.xls-485-gene_symbol
Caption: Supplementary Table 3
Genes (86): ALK ALPK1 ALPK2 ANKK1 ATM ATR AURKA AXL BRCA1 BRCA2 BRD2 BRDT BUB1B CCND3 CDC42BPA CDC7 CDK11A CDK11B CHUK CILK1 DAPK1 DDR1 DGKG DSTYK EEF2K EIF2AK3 EIF2AK4 EPHA5 FGFR4 FLT3 GRK4 GRK5 GUCY2C GUCY2D HIPK3 IRAK2 IRAK3 ITPKB LRRK2 MAP2K3 MAP3K1 MAP3K14 MAP3K15 MAP3K20 MAP3K4 MAP3K6 MARK3 MERTK MST1R MYLK MYLK3 MYLK4 MYO3A MYO3B NEK11 NEK4 NUAK1 OBSCN PAK5 PIK3C2A PIK3CG PIK3R1 PIK3R3 PIKFYVE PLK4 PRKCA RIOK2 ROCK2 RPS6KA2 SCYL3 SNRK STK17A STK31 STK36 STK4 TBCK TEK TEX14 TP53 TRIM33 TRPM6 TSSK2 TTN ULK3 ULK4 WNK1

Column: srep14736-s2.xls-485-kss_id
Caption: Supplementary Table 3
Genes (55): ALK ATM ATR AXL BRD2 BRDT BUB1B CDC7 CDK11A CILK1 DAPK1 DDR1 EIF2AK3 EIF2AK4 FGFR4 FLT3 GRK4 GRK5 GUCY2C GUCY2D HIPK3 IRAK2 IRAK3 LRRK2 MAP2K3 MAP3K1 MAP3K20 MAP3K4 MAP3K6 MAP3K7 MARK3 MERTK MST1 MST1R MYLK MYLK3 MYLK4 MYO3A MYO3B NEK11 NEK4 PAK5 PLK4 RIOK2 ROCK2 RPS6KA1 SCYL3 SNRK STK17A TBCK TEK TEX14 TSSK2 ULK3 ULK4

Column: srep14736-s2.xls-497-gene_symbol
Caption: Supplementary Table 3
Genes (88): ABL2 ALK ALPK1 ALPK2 ANKK1 APC ATM ATR AURKA AURKB BMPR1A BRCA2 BRDT BUB1B CAMK1G CDC42BPA CDK11A CDK11B CDKL1 CHUK DGKG EEF2K EIF2AK3 EIF2AK4 EPHA1 ERBB2 ESR2 FGFR4 FYN GRK4 GUCY2C GUCY2F IRAK3 IRS4 ITPKB KDR LMTK3 LRRK2 MAP2K3 MAP3K1 MAP3K15 MAP3K20 MAP3K4 MARK3 MAST2 MAST4 MERTK MST1R MUSK MYLK MYLK3 MYO3A MYO3B NEK11 NEK9 OBSCN PIK3C2G PIK3R3 PIKFYVE PINK1 PIP4K2A PRKCA PTK7 RIOK1 RIOK2 RNASEL ROCK2 ROR1 ROS1 RPS6KA2 RPS6KL1 SCYL3 SLK STK17A STK31 STK36 STK4 STYK1 TAOK3 TBCK TEK TEX14 TRIM33 TSSK1B TTN TXK ULK4 WNK1

Column: srep14736-s2.xls-497-kss_id
Caption: Supplementary Table 3
Genes (57): ALK ATM ATR AURKB BMPR1A BRDT BUB1B CDK11A CDKL1 EIF2AK3 EIF2AK4 FGFR4 FYN GRK4 GUCY2C GUCY2F IRAK3 KDR LMTK3 LRRK2 MAP2K3 MAP3K1 MAP3K20 MAP3K4 MAP3K7 MARK3 MAST2 MAST4 MERTK MST1 MST1R MUSK MYLK MYLK3 MYO3A MYO3B NEK11 NEK9 PINK1 PTK7 RIOK1 RIOK2 ROCK2 ROR1 ROS1 RPS6KA1 RPS6KL1 SCYL3 SLK STK17A STYK1 TBCK TEK TEX14 TSSK1B TXK ULK4

Column: srep14736-s2.xls-718-gene_symbol
Caption: Supplementary Table 3
Genes (81): ALK ALPK1 ALPK2 ALPK3 APC ATM ATR AURKA AURKB AXL BRCA1 BRCA2 BRDT BTK BUB1B CAMK1G CDK11A CDK11B CHUK CILK1 CSNK1A1L DGKG DSTYK EEF2K EIF2AK3 EIF2AK4 ERBB2 ERBB3 FGFR4 GRK4 GUCY2C GUCY2F HUNK IRAK3 IRS4 KALRN KDR LRRK2 MAP3K1 MAP3K15 MAP3K4 MARK3 MERTK MKNK2 MLH1 MST1R MTOR MYLK MYLK3 MYLK4 MYO3A MYO3B NEK1 NEK9 OBSCN PASK PIK3C2G PIK3R3 PIKFYVE PKN3 PLK4 PRKCA PRKCQ PTK2 RIOK2 RNASEL ROR1 RPS6KA2 RPS6KL1 SCYL3 SLK STK17A TBCK TEK TEX14 TNK1 TRIM33 TTN ULK3 ULK4 WNK1

Column: srep14736-s2.xls-718-kss_id
Caption: Supplementary Table 3
Genes (52): ALK ATM ATR AURKB AXL BRDT BTK BUB1B CDK11A CILK1 EIF2AK3 EIF2AK4 FGFR4 GRK4 GUCY2C GUCY2F HUNK IRAK3 KDR LRRK2 MAP3K1 MAP3K4 MAP3K7 MARK3 MERTK MKNK2 MST1R MTOR MYLK MYLK3 MYLK4 MYO3A MYO3B NEK1 NEK9 PASK PKN3 PLK4 PTK2 RIOK2 ROR1 RPS6KA1 RPS6KL1 SCYL3 SLK STK17A TBCK TEK TEX14 TNK1 ULK3 ULK4

Column: srep14736-s2.xls-211-gene_symbol
Caption: Supplementary Table 3
Genes (98): ALK ALPK1 ALPK2 APC ATM ATR AURKA AURKB AXL BMPR1A BRCA2 BRDT BUB1B CCND3 CDC42BPA CDH1 CDK11A CDK11B CDKL1 CHEK1 CHUK CSNK1G3 DGKG DSTYK EEF2K EIF2AK1 EIF2AK3 EIF2AK4 EPHA1 FGFR4 GRK4 GRK7 GUCY2C GUCY2F HASPIN IRAK2 IRAK3 ITPKB KDR LMTK2 LRRK2 MAP3K1 MAP3K15 MAP3K20 MAP3K4 MAPK6 MARK3 MAST2 MERTK MKNK1 MST1R MYC MYLK MYO3A MYO3B NEK11 NEK2 NEK4 NEK9 NUAK1 OBSCN PAK5 PASK PEAK1 PIK3C2B PIK3C2G PIK3CA PIK3R1 PIK3R3 PIKFYVE PINK1 PIP4K2A PIP4K2C PKDCC POMK PRKACG PRKCA PRKCQ PSKH2 PXK RIOK2 RPS6KA2 SCYL3 SIK3 SPEG STK17A STK31 STK36 STYK1 TBCK TEK TEX14 TRIM33 TTN TXK ULK4 VRK2 WNK1

Column: srep14736-s2.xls-211-kss_id
Caption: Supplementary Table 3
Genes (58): ALK ATM ATR AURKB AXL BMPR1A BRDT BUB1B CDK11A CDKL1 CHEK1 EIF2AK1 EIF2AK3 EIF2AK4 FGFR4 GRK4 GUCY2C GUCY2F IRAK2 IRAK3 KDR LMTK2 LRRK2 MAP3K1 MAP3K20 MAP3K21 MAP3K4 MAP3K7 MARK3 MAST2 MERTK MKNK1 MST1R MYLK MYO3A MYO3B NEK11 NEK2 NEK4 NEK9 PAK5 PASK PINK1 PRKACG PSKH2 RIOK2 RPS6KA1 SCYL3 SIK3 SPEG STK17A STYK1 TBCK TEK TEX14 TXK ULK4 VRK2

Column: srep14736-s2.xls-345-gene_symbol
Caption: Supplementary Table 3
Genes (94): ALK ALPK1 ALPK2 APC ATM ATR AURKA BMPR1A BRCA1 BRCA2 BRD2 BRDT BUB1B CDC42BPA CDC6 CDKL1 CHD3 CHUK CSNK1A1L DAPK1 DDR1 DGKG DSTYK EEF2K EIF2AK1 EIF2AK3 EIF2AK4 EPHA1 ERBB3 FGFR4 FLT3 GRK4 GRK5 GUCY2C GUCY2D GUCY2F HIPK3 HUNK IKBKE INSRR IRAK3 IRS4 ITPKB LIMK2 LRRK2 MAP3K11 MAP3K14 MAP3K4 MARK3 MELK MERTK MYLK MYLK3 MYO3A MYO3B NEK2 NEK9 NRK OBSCN PASK PDGFRA PEAK1 PIK3R3 PIKFYVE PLK4 PRAG1 PRKCA PRKCQ PRKDC PSKH2 RIOK2 RIPK2 ROR2 ROS1 RPS6KA2 RPS6KC1 SCYL3 SLK STK17A STK31 STYK1 TBCK TEK TEX14 TNK1 TP53 TRIB1 TRIB2 TRIM33 TRPM6 TSSK2 TTN ULK4 WNK1

Column: srep14736-s2.xls-345-kss_id
Caption: Supplementary Table 3
Genes (57): ALK ATM ATR BMPR1A BRD2 BRDT BUB1B CDKL1 DAPK1 DDR1 EIF2AK1 EIF2AK3 EIF2AK4 FGFR4 FLT3 GRK4 GRK5 GUCY2C GUCY2D GUCY2F HIPK3 HUNK INSRR IRAK3 LIMK2 LRRK2 MAP3K11 MAP3K4 MARK3 MELK MERTK MYLK MYLK3 MYO3A MYO3B NEK2 NEK9 PASK PLK4 PRKDC PSKH2 RIOK2 RIPK2 ROR2 ROS1 RPS6KA1 RPS6KC1 SCYL3 SLK STK17A STYK1 TBCK TEK TEX14 TNK1 TSSK2 ULK4

Column: srep14736-s2.xls-635-gene_symbol
Caption: Supplementary Table 3
Genes (91): ACVR1C ALPK1 ALPK2 APC ATM ATR AURKA AURKB BMPR1A BRCA1 BRCA2 BRD2 BRDT BUB1B CAMK1G CCND3 CDC6 CDK11A CDK11B CDKL1 CHD3 CHUK CSNK1A1L DGKG DSTYK EEF2K EIF2AK3 EIF2AK4 EPHA1 ERN2 FRK GRK4 GUCY2C GUCY2D GUCY2F HIPK3 IDH1 IKBKE IRS4 ITPKB KLHL4 LRRK2 MAP2K3 MAP3K15 MAP3K4 MAP3K6 MARK3 MAST2 MERTK MST1R MUSK MYLK MYO3B NEK10 NEK11 NEK5 NEK9 NFKB1 NRK OBSCN PAK5 PALB2 PBK PDGFRA PEAK1 PIK3C2A PIKFYVE PLK4 PRKCA PRKCZ PRKDC PTK2B RNASEL ROS1 RPS6KA2 SCYL3 SIK3 SLK STK31 STK32B STK36 STYK1 TBCK TEK TEX14 TP53 TRIM33 TTBK2 TTN ULK4 WNK1

Column: srep14736-s2.xls-635-kss_id
Caption: Supplementary Table 3
Genes (51): ACVR1C ATM ATR AURKB BMPR1A BRD2 BRDT BUB1B CDK11A CDKL1 EIF2AK3 EIF2AK4 FRK GRK4 GUCY2C GUCY2D GUCY2F HIPK3 LRRK2 MAP2K3 MAP3K4 MAP3K6 MAP3K7 MARK3 MAST2 MERTK MST1R MUSK MYLK MYO3B NEK10 NEK11 NEK5 NEK9 PAK5 PBK PLK4 PRKDC PTK2B ROS1 RPS6KA1 SCYL3 SIK3 SLK STK32B STYK1 TBCK TEK TEX14 TTBK2 ULK4

Column: srep14736-s2.xls-681-gene_symbol
Caption: Supplementary Table 3
Genes (76): ALK ALPK1 ALPK2 APC ATM AURKA BMPR1A BRCA2 CCND3 CDC42BPA CDK11A CDK11B COQ8B DGKG DSTYK EEF2K EIF2AK3 EPHA3 FGFR4 GUCY2F HASPIN IKBKE IRAK2 IRAK3 ITPKB ITPKC LMTK2 LRRK2 MAP3K1 MAP3K14 MAP3K15 MAP3K19 MAP3K4 MARK3 MERTK MYLK MYLK4 MYO3A MYO3B NEK10 NEK11 NEK2 NEK4 NEK9 NF1 OBSCN PAK5 PASK PDGFRA PIK3CA PIK3R3 PIKFYVE PINK1 PIP4K2A PLK4 PRKCQ PRKD3 PXK RIOK2 ROCK2 ROR1 RPS6KA2 SCYL3 SMG1 STK17A STK36 STK4 TAF1 TBCK TEK TEX14 TNK1 TTN TXK ULK4 WNK1

Column: srep14736-s2.xls-681-kss_id
Caption: Supplementary Table 3
Genes (47): ALK ATM BMPR1A CDK11A COQ8B EIF2AK3 FGFR4 GUCY2F IRAK2 IRAK3 LMTK2 LRRK2 MAP3K1 MAP3K21 MAP3K4 MAP3K7 MAP3K8 MARK3 MERTK MST1 MYLK MYLK4 MYO3A MYO3B NEK10 NEK11 NEK2 NEK4 NEK9 PAK5 PASK PINK1 PLK4 RIOK2 ROCK2 ROR1 RPS6KA1 SCYL3 SMG1 STK17A TAF1 TBCK TEK TEX14 TNK1 TXK ULK4

Column: srep14736-s2.xls-750-gene_symbol
Caption: Supplementary Table 3
Genes (57): ALK ALPK2 ATM AURKA BRCA2 BUB1 CDC42BPA CDKL1 DGKG DSTYK EIF2AK3 EIF2AK4 EPHA1 FLT3 GUCY2C GUCY2F IRAK2 IRAK3 ITPKB KIT KLHL4 LMTK2 LRRK2 MAP2K3 MAP3K1 MAP3K20 MAP3K4 MARK3 MAST2 MLH1 MYLK MYO3A MYO3B NEK11 NRK PAK5 PIK3C2G PIK3R3 PIKFYVE PIP5K1B PRKCA PSKH2 RIOK2 RNASEL ROS1 RPS6KA2 SCYL3 STK17A STK31 STK36 TBCK TEK TEX14 TRIM33 TTN ULK4 WNK1

Column: srep14736-s2.xls-750-kss_id
Caption: Supplementary Table 3
Genes (35): ALK ATM BUB1 CDKL1 EIF2AK3 EIF2AK4 FLT3 GUCY2C GUCY2F IRAK2 IRAK3 KIT LMTK2 LRRK2 MAP2K3 MAP3K1 MAP3K20 MAP3K4 MARK3 MAST2 MYLK MYO3A MYO3B NEK11 PAK5 PSKH2 RIOK2 ROS1 RPS6KA1 SCYL3 STK17A TBCK TEK TEX14 ULK4

Column: srep14736-s2.xls-MEXICO18-gene_symbol
Caption: Supplementary Table 3
Genes (96): ALK ALPK1 ALPK2 ANKK1 APC ATM ATR AURKA AURKB AXL BMPR1A BRCA2 BRDT BUB1B CAMKK1 CDC42BPA CDK11A CDK11B CHUK CSNK1A1L DAPK1 DDR1 DGKG DSTYK EEF2K EIF2AK3 EPHA1 ERBB2 ERN2 FLT3 FRK GRK4 GUCY2C GUCY2F HIPK2 HUNK IPMK IPPK IRAK2 LMTK2 LRRK2 LTK MAP3K15 MAP3K19 MAP3K20 MAP3K4 MAP3K5 MARK3 MAST2 MAST4 MERTK MTOR MYLK MYO3A MYO3B NEK1 NEK11 NEK3 NEK4 NEK9 NUAK1 OBSCN PASK PDGFRA PEAK1 PIK3C2G PIK3CA PIK3R1 PIK3R3 PIKFYVE PRKCA PXK RIOK2 ROCK2 ROR1 ROR2 RPS6KA2 SCYL3 SIK3 SMG1 STK16 STK17A STYK1 TAOK3 TBCK TEK TEX14 TNK1 TP53 TRIM33 TTBK2 TTN TXK ULK4 VRK2 WNK1

Column: srep14736-s2.xls-MEXICO18-kss_id
Caption: Supplementary Table 3
Genes (60): ALK ATM ATR AURKB AXL BMPR1A BRDT BUB1B CDK11A DAPK1 DDR1 EIF2AK3 FLT3 FRK GRK4 GUCY2C GUCY2F HIPK2 HUNK IRAK2 LMTK2 LRRK2 LTK MAP3K20 MAP3K4 MAP3K5 MAP3K7 MAP3K8 MARK3 MAST2 MAST4 MERTK MTOR MYLK MYO3A MYO3B NEK1 NEK11 NEK3 NEK4 NEK9 PASK RIOK2 ROCK2 ROR1 ROR2 RPS6KA1 SCYL3 SIK3 SMG1 STK17A STYK1 TBCK TEK TEX14 TNK1 TTBK2 TXK ULK4 VRK2

Column: srep14736-s2.xls-PERU06-gene_symbol
Caption: Supplementary Table 3
Genes (78): ALK ALPK1 ALPK2 APC ATM AURKA AURKB AXL BRCA1 BRCA2 BRDT CDC42BPA CDK11A CDK11B CDKL1 COQ8B DAPK1 DGKG DSTYK EEF2K EIF2AK3 EIF2AK4 EPHA1 ERBB2 FGFR2 FGFR4 FLT3 GRK4 GUCY2C GUCY2F HIPK1 IRAK2 IRAK3 IRS4 LIMK2 LMTK2 LRRK2 MAP3K14 MAP3K15 MAP3K4 MARK3 MAST2 MTOR MYLK MYLK3 MYO3A MYO3B NEK10 NEK11 NEK4 PAK5 PASK PDGFRA PEAK1 PIK3C2B PIK3CA PIK3R1 PIKFYVE PLK4 PRKCA PRKD2 PSKH2 ROCK2 RPS6KA2 SCYL3 STK17A STK31 STYK1 TAOK3 TBCK TEK TNK1 TRIM33 TTN TXK ULK3 ULK4 WNK1

Column: srep14736-s2.xls-PERU06-kss_id
Caption: Supplementary Table 3
Genes (52): ALK ATM AURKB AXL BRDT CDK11A CDKL1 COQ8B DAPK1 EIF2AK3 EIF2AK4 FGFR2 FGFR4 FLT3 GRK4 GUCY2C GUCY2F HIPK1 IRAK2 IRAK3 LIMK2 LMTK2 LRRK2 MAP3K21 MAP3K4 MAP3K7 MARK3 MAST2 MTOR MYLK MYLK3 MYO3A MYO3B NEK10 NEK11 NEK4 PAK5 PASK PKD2 PLK4 PSKH2 ROCK2 RPS6KA1 SCYL3 STK17A STYK1 TBCK TEK TNK1 TXK ULK3 ULK4

Column: srep14736-s2.xls-PERU10-gene_symbol
Caption: Supplementary Table 3
Genes (86): ALK ALPK1 ALPK2 ALPK3 APC ATM AURKA BRCA2 BRDT BUB1B CDC42BPA CDC6 CDK11A CDK11B CDKL1 CHUK COQ8B DAPK1 DGKG DSTYK EEF2K EIF2AK3 EPHA1 ERBB2 FLT3 GRK4 GUCY2C HIPK3 IKBKE IRAK3 IRS4 ITPKB KALRN KDR LIMK2 LMTK2 LTK MAP2K3 MAP3K15 MAP3K20 MAP3K4 MARK3 MAST2 MERTK MLH1 MST1R MYLK MYLK3 MYLK4 MYO3A MYO3B NEK10 NEK11 NEK2 NEK9 NF1 OBSCN OXSR1 PIK3R3 PIKFYVE PLK4 PRKCA PRKD3 PXK ROCK2 ROS1 RPS6KA2 RPS6KC1 SCYL3 SMG1 STK17A STK31 STK36 STYK1 TAF1 TAOK3 TBCK TEK TEX14 TRIM33 TRPM6 TTN ULK4 USP28 VRK2 WNK1
